Source: Rummagene, which extracts columns of genes from supplementary tables. Genes are given as human symbols even where the study used another organism, and not in the table's order.

Genes (43): SPO11, HORMAD1, TPTE, CRISP2, SPACA3, CT55, FATE1, SAGE1, KNL1, CT45A1, FTHL17, TFDP3, KDM5B, CCDC110, COX6B2, LEMD1, BRDT, MAGEC1, DDX53, PRSS50, SPA17, DDX43, ADAM2, SPMAP2, PASD1, TAF7L, SYCP1, CCDC33, HSPB9, ACRBP, DKKL1, SLCO6A1, LUZP4, MORC1, PAGE5, CAGE1, LIPI, NXF2, MAGEC2, CTCFL, ZNF165, ACTL8, FMR1NB
Column: 41467_2020_19563_MOESM6_ESM.xlsx-Clinical_Trial_Predictions-Unique_Study_ID
Caption: Supplementary Data 3

Genes (17): ACTL8, FMR1NB, DKKL1, FATE1, MAGEC1, TAF7L, TFDP3, COX6B2, CRISP2, HORMAD1, LUZP4, CCDC33, SLCO6A1, FTHL17, SAGE1, LIPI, PASD1
Column: 41467_2020_19563_MOESM11_ESM.xlsx-Figure_4A-Unique_Study_ID; 41467_2020_19563_MOESM11_ESM.xlsx-Figure_S7A-Unique_Study_ID; 41467_2020_19563_MOESM11_ESM.xlsx-Figure_S9A-Unique_Study_ID

Genes (17): FMR1NB, TAF7L, SAGE1, COX6B2, CRISP2, TFDP3, SLCO6A1, PASD1, FTHL17, LIPI, FATE1, MAGEC1, LUZP4, ACTL8, BRDT, DKKL1, CCDC33
Column: 41467_2020_19563_MOESM11_ESM.xlsx-Figure_4B-Unique_Study_ID; 41467_2020_19563_MOESM11_ESM.xlsx-Figure_S7B-Unique_Study_ID; 41467_2020_19563_MOESM11_ESM.xlsx-Figure_S9B-Unique_Study_ID

Genes (18): CTCFL, KDM5B, DDX53, MAGEC2, SPO11, LEMD1, ACRBP, PAGE5, ZNF165, NXF2, HSPB9, SPACA3, TPTE, PRSS50, DDX43, SPMAP2, SPA17, CT55
Column: 41467_2020_19563_MOESM11_ESM.xlsx-Figure_4C-Unique_Study_ID; 41467_2020_19563_MOESM11_ESM.xlsx-Figure_S9C-Unique_Study_ID

Genes (17): LEMD1, ACRBP, MAGEC2, CT55, SPA17, CTCFL, TPTE, PRSS50, ADAM2, SPACA3, DDX43, KDM5B, SPMAP2, PAGE5, SPO11, HSPB9, NXF2
Column: 41467_2020_19563_MOESM11_ESM.xlsx-Figure_4D-Unique_Study_ID; 41467_2020_19563_MOESM11_ESM.xlsx-Figure_S9D-Unique_Study_ID

Genes (14): CCDC33, HORMAD1, SLCO6A1, FMR1NB, TFDP3, DKKL1, FTHL17, CRISP2, ACTL8, TAF7L, PASD1, LUZP4, LIPI, FATE1
Column: 41467_2020_19563_MOESM11_ESM.xlsx-Figure_S6A-Unique_Study_ID

Genes (14): PASD1, CRISP2, FATE1, FMR1NB, DKKL1, CCDC33, SLCO6A1, BRDT, LUZP4, TAF7L, FTHL17, LIPI, ACTL8, TFDP3
Column: 41467_2020_19563_MOESM11_ESM.xlsx-Figure_S6B-Unique_Study_ID

Genes (15): DDX53, SPA17, SPO11, CTCFL, LEMD1, ZNF165, HSPB9, MAGEC2, NXF2, DDX43, TPTE, SPMAP2, PAGE5, ACRBP, CT55
Column: 41467_2020_19563_MOESM11_ESM.xlsx-Figure_S6C-Unique_Study_ID

Genes (14): DDX43, SPO11, PAGE5, CT55, NXF2, ADAM2, TPTE, LEMD1, HSPB9, CTCFL, SPMAP2, ACRBP, MAGEC2, SPA17
Column: 41467_2020_19563_MOESM11_ESM.xlsx-Figure_S6D-Unique_Study_ID

Genes (18): FMR1NB, MAGEC1, COX6B2, ACTL8, LUZP4, TAF7L, HORMAD1, FATE1, CRISP2, FTHL17, SAGE1, PASD1, LIPI, DKKL1, SYCP1, CCDC33, TFDP3, SLCO6A1
Column: 41467_2020_19563_MOESM11_ESM.xlsx-Figure_S8A-Unique_Study_ID

Genes (18): PASD1, FATE1, CCDC33, FMR1NB, CRISP2, TAF7L, BRDT, LIPI, SLCO6A1, FTHL17, LUZP4, COX6B2, MAGEC1, SAGE1, ACTL8, DKKL1, TFDP3, SYCP1
Column: 41467_2020_19563_MOESM11_ESM.xlsx-Figure_S8C-Unique_Study_ID

Paper: PMC7673995
